Paper: PMC5816075
Gene lists read by software from the paper's tables and supplementary files (Rummagene). Names were converted to human gene symbols, whatever the organism studied; row order is not kept.

Column: data_sheet_1.docx-0-Name
Caption: Click here for additional data file
Genes (8): SPP1, CPA3, SLC40A1, CEACAM6, CXCL13, SKAP2, YES1, JCHAIN

Column: data_sheet_1.docx-1-SYMBOL
Caption: Click here for additional data file
Genes (54): FAM20A, ADORA3, MAL2, TPSAB1, CEACAM6, CPA3, CCL13, CEACAM5, KRT19, MMP7, NQO2, CTSW, SPRY2, ADGRF5, RAB27B, MYO10, MUC1, SDS, CCL2, HS3ST2, CHST15, SPP1, GPRC5A, STEAP4, CD24, KRT7, IGH, PEG3, TPSB2, SLITRK4, IGFBP4, ENPP6, ZNF415, GAL3ST4, SLC28A3, SLC40A1, SELENOP, EPCAM, TMEM37, TFPI, BNIP3, RGL1, TSPAN13, CXCL13, SLC34A2, ERBB3, OGFOD1, PNKD, PLA2G7, JCHAIN, SRGN, MERTK, GJA1, CBS
